Paper: PMC12468481
Gene lists read by software from the paper's tables and supplementary files (Rummagene). Names were converted to human gene symbols, whatever the organism studied; row order is not kept.

Column: cancers-17-03082.nxml-Table_1-Target_Gene
Genes (6): AFP, BBC3, FN1, LDHA, PCNA, SPARC
